Paper: PMC7983911
Gene lists read by software from the paper's tables and supplementary files (Rummagene). Names were converted to human gene symbols, whatever the organism studied; row order is not kept.

Column: ALZ-16-983.nxml--Unnamed_3
Caption: We first evaluated the previously reported IGAP 2**1**  IGAP loci associations stratified by H2 non‐carriers and H2 carriersClosest gene dCR1BIN1;CYP27C1INPP5DMEF2C‐AS1HLA‐DRB1;HLA‐DQA1CD2APGPR141;NME8ZCWPW1/PILRBEPHA1‐AS1PTK2BCLUCELF1MS4A2;MS4A6APICALM;EEDSORL1FERMT2SLC24A4DSG2ABCA7CD33CASS4
Genes (13): SLC24A4, PTK2B, CELF1, FERMT2, CD2AP, ABCA7, CASS4, SORL1, CD33, DSG2, INPP5D, CR1, CLU
